Paper: PMC11576045
Gene lists read by software from the paper's tables and supplementary files (Rummagene). Names were converted to human gene symbols, whatever the organism studied; row order is not kept.

Column: txd-10-e1729-s001.pdf-2-Marker
Genes (21): B3GAT1, CD14, CD19, CD226, CD24, CD27, CD38, CD69, CD8A, CR2, KIR2DL1, KIR3DL1, KLRB1, KLRC1, KLRC2, KLRK1, LAMP1, LILRB1, NCAM1, NCR3, TNF
